Paper: PMC8202093
Gene lists read by software from the paper's tables and supplementary files (Rummagene). Names were converted to human gene symbols, whatever the organism studied; row order is not kept.

Column: nihms-1708597.nxml--Antigen_Target
Caption: HLADRCD49d(α4)CD19CD57CCR5CTLA-4*CD8CD7ICOSCCR4Gag*CD103TCRγδCD62LTIGITCCR6CD29(β1)OX40CCR7CD28CD45ROCD69CXCR3PD-1CD127CXCR5CD27CD30CD45RACD3Gag-Ab2 (mix of antibodies) *CD38α4β7CD4CXCR4CD25
Genes (24): CD28, CCR4, CD4, ICOS, CCR6, CD7, CTLA4, TNFRSF8, CD8A, SELL, B3GAT1, CXCR3, CD19, CD27, IL7R, CCR7, CXCR5, CXCR4, CCR5, TNFRSF4, TIGIT, CD38, ITGAE, CD69
